Source: Rummagene, which extracts columns of genes from supplementary tables. Genes are given as human symbols even where the study used another organism, and not in the table's order.

Genes (6): PLAC8, C5, SUPT20H, C4A, C2, C12orf57
Column: ao2c00102.nxml--Unnamed_4
Caption: 6-31G (d,p). The energy minimized structures of 1 and 2 were illustrated in Figure **5**  Comparison of Bond Angles for 2atomC14C5C13C12C11C9C2C10

Genes (6): C3, C6, C4A, C2, SUPT20H, C5
Column: ao2c00102.nxml--length_Å_1; ao2c00102.nxml--Unnamed_0
Caption: 6-31G (d,p). The energy minimized structures of 1 and 2 were illustrated in Figure **5**  Comparison of Bond Angles for 2atomC14C5C13C12C11C9C2C10

Genes (5): C5, C4A, C7, C3, SUPT20H
Column: ao2c00102.nxml--Unnamed_5
Caption: 6-31G (d,p). The energy minimized structures of 1 and 2 were illustrated in Figure **5**  Comparison of Bond Angles for 2atomC14C5C13C12C11C9C2C10

Genes (6): C9, PLAC8, SUPT20H, C12orf57, C3, C4A
Column: ao2c00102.nxml--Unnamed_6
Caption: 6-31G (d,p). The energy minimized structures of 1 and 2 were illustrated in Figure **5**  Comparison of Bond Angles for 2atomC14C5C13C12C11C9C2C10

Genes (5): C12orf57, C5, C9, SUPT20H, C2
Column: ao2c00102.nxml--angle_deg_1
Caption: 6-31G (d,p). The energy minimized structures of 1 and 2 were illustrated in Figure **5**  Comparison of Bond Angles for 2atomC14C5C13C12C11C9C2C10

Genes (5): C4A, C6, SUPT20H, C9, C2
Column: ao2c00102.nxml--Unnamed_1
Caption: 6-31G (d,p). The energy minimized structures of 1 and 2 were illustrated in Figure **5**  Comparison of Bond Angles for 2atomC14C5C13C12C11C9C2C10

Genes (5): C3, C4A, C7, C2, C9
Column: ao2c00102.nxml--Unnamed_2
Caption: 6-31G (d,p). The energy minimized structures of 1 and 2 were illustrated in Figure **5**  Comparison of Bond Angles for 2atomC14C5C13C12C11C9C2C10

Paper: PMC8973114
